Gene lists read by software from the paper's tables and supplementary files (Rummagene). Names were converted to human gene symbols, whatever the organism studied; row order is not kept.

Genes (12): CTNNA1 GADD45B RXRB FGF10 RAF1 FGF9 SOS2 CTNNA2 SMAD4 WNT5B FGF2 POLK
Column: 41598_2020_78469_MOESM4_ESM.xlsx-circARHGEF12-circARHGEF12_hsa_circ_0002089_chr11_120347369-120348235; 41598_2020_78469_MOESM4_ESM.xlsx-circARHGEF12-Unnamed_7
Caption: cancer, was significantly enriched in both miRNA and pathway enrichment analysis (Supplementary Tables S2, **S3**)  Supplementary Table S3

Genes (7): PTEN NFKB1 CDKN1B PIK3R1 PLAU PDGFRA SOS2
Column: 41598_2020_78469_MOESM5_ESM.xlsx-circHIPK3-Unnamed_7
Caption: in miRNAs related to “carcinoma, prostate” and KEGG “prostate cancer” pathway (Supplementary Tables S2, **S4**)  Supplementary Table S4

Genes (7): TGFA SOS2 CDKN1B NFKB1 IL1R2 CTNNB1 BCL2
Column: 41598_2020_78469_MOESM5_ESM.xlsx-circSENP6-circSENP6_hsa_circ_0001614_chr6_76412360-76412788; 41598_2020_78469_MOESM5_ESM.xlsx-circSENP6-Unnamed_7
Caption: in miRNAs related to “carcinoma, prostate” and KEGG “prostate cancer” pathway (Supplementary Tables S2, **S4**)  Supplementary Table S4

Genes (8): AKT2 PDGFA CREB3L1 PIK3R3 SPINT1 RELA MAP2K1 BAD
Column: 41598_2020_78469_MOESM5_ESM.xlsx-circUNC13B-Unnamed_7
Caption: in miRNAs related to “carcinoma, prostate” and KEGG “prostate cancer” pathway (Supplementary Tables S2, **S4**)  Supplementary Table S4

Genes (8): SPINT1 CREB3L4 AKT2 PDGFA EGF TMPRSS2 E2F2 TP53
Column: 41598_2020_78469_MOESM5_ESM.xlsx-circZCCHC6-Unnamed_7
Caption: in miRNAs related to “carcinoma, prostate” and KEGG “prostate cancer” pathway (Supplementary Tables S2, **S4**)  Supplementary Table S4

Genes (6): CREB3 FGFR2 CREB1 INSRR TGFA SOS2
Column: 41598_2020_78469_MOESM5_ESM.xlsx-circN4BP2L2-Unnamed_7
Caption: in miRNAs related to “carcinoma, prostate” and KEGG “prostate cancer” pathway (Supplementary Tables S2, **S4**)  Supplementary Table S4

Paper: PMC7746713
